Paper: PMC12783094
Source: Rummagene, which extracts columns of genes from supplementary tables. Genes are given as human symbols even where the study used another organism, and not in the table's order.

Column: 41598_2025_Article_30625.nxml-Table_14-No; 41598_2025_Article_30625.nxml-Table_15-No; 41598_2025_Article_30625.nxml-Table_16-No
Genes (8): ATP5PF, F10, F2, F3, F5, F7, F8, F9
